Paper: PMC10907108
Gene lists read by software from the paper's tables and supplementary files (Rummagene). Names were converted to human gene symbols, whatever the organism studied; row order is not kept.

Column: AH2024-1370364.nxml-Table_2-Gene_names
Genes (5): RAD21, GSTP1, ADORA3, FHIT, MACROD2

Column: AH2024-1370364.nxml-Table_5-Gene_name
Genes (10): MET, TP63, S100A14, OSM, ITGA4, ITGB2, ARHGAP24, NGFR, TP53I3, TWIST2

Column: AH2024-1370364.nxml-Table_7-Gene_name
Genes (5): WNT5A, PTCH1, PAX9, LEF1, CCN6

Column: AH2024-1370364.nxml-Table_10-Gene_name
Genes (8): RASGRP3, PPP1R3A, ZAP70, ADAM12, ANGPT2, DAPK1, ROR1, AIRE

Column: AH2024-1370364.nxml-Table_20-Gene_names
Genes (8): ABI3, SHANK1, LPL, GATA5, SYN2, DNTT, CRY1, SCGB2A1

Column: AH2024-1370364.nxml-Table_21-Gene_names
Genes (6): OSBPL1A, UBC, FHL2, GPX3, GAB2, IL1B

Column: AH2024-1370364.nxml-Table_22-Gene_names
Genes (7): DLEU7, ME3, KCNG2, ATP9B, GRB2, ADAMTS17, REPS1
